Paper: PMC4991804
Gene lists read by software from the paper's tables and supplementary files (Rummagene). Names were converted to human gene symbols, whatever the organism studied; row order is not kept.

Column: pgen.1006256.s013.xlsx-Binding_site_enrichement-Supplementary_Table_5B_Binding_site_enrichment_in_the_regulated_exons_and_200nt_of_the_adjacent_introns
Caption: levels were the same in wild type and Aipl1 knockout retina (Fig 4A and **S5 Table**)  Summary of binding sites with significant enrichment in the regulated exons and/or 200nt of the adjacent introns.(XLSX)  Click here for additional data file
Genes (50): A1CF, ACO1, ANKHD1, CEBPD, CNOT4, CPEB1, DAZAP1, EIF2S1, EIF4B, FMR1, FUS, FXR1, FXR2, G3BP1, HNRNPC, HNRNPD, HNRNPL, HNRNPR, LIN28A, MATR3, NONO, PPRC1, PSPC1, QKI, RALY, RBM28, RBM3, RBM41, RBM42, RBM45, RBM5, RBM6, RBM8A, SAMD4A, SART3, SF3B4, SFPQ, SNRNP70, SRSF1, SRSF12, SRSF2, SRSF3, SRSF9, TARDBP, U2AF2, YTHDC1, ZC3H10, ZCRB1, ZFP36, ZNF638
